Paper: PMC12134257
Gene lists read by software from the paper's tables and supplementary files (Rummagene). Names were converted to human gene symbols, whatever the organism studied; row order is not kept.

Column: 41598_2025_Article_5126.nxml-Table_2-No
Genes (19): RPS13, RPS27, RPS29, RPS5, RPS19, HTR1E, RPS25, RPS21, RPS26, PSMD1, RPS16, RPS23, RPS17, RPS24, RPS15, RPS28, RPS18, RPS20, FAU
